Paper: PMC11621065
Source: Rummagene, which extracts columns of genes from supplementary tables. Genes are given as human symbols even where the study used another organism, and not in the table's order.

Column: Table1.xlsx-Advanced_tumors_Razavi-Variant
Genes (20): AKT1, AKT2, ARID1A, AURKA, BRAF, CCND1, CTCF, EGFR, ERBB2, ESR1, FGFR1, FGFR2, FOXA1, IGF1R, KRAS, MYC, NF1, PIK3CA, PTEN, TBX3

Column: Table2.xlsx-Endo-resistant_tumors_Razavi-Genetic_alteration
Genes (13): BRAF, CTCF, EGFR, ERBB2, ERBB3, ESR1, FOXA1, HRAS, KRAS, MAP2K1, MYC, NF1, TBX3
